Paper: PMC5433356
Source: Rummagene, which extracts columns of genes from supplementary tables. Genes are given as human symbols even where the study used another organism, and not in the table's order.

Column: 1677-5538-ibju-43-02-0192.nxml--Genes_Envolved
Caption: an experienced team that is able to advise patients on the current clinical recommendations (**Table-2**)  Familial syndromes related to development of renal cell neoplasiaVHLFLCNMETFHSDHB/SDHC/SDHDT5C1/T5C2PTEN
Genes (5): FH, FLCN, MET, PTEN, VHL
